Gene lists read by software from the paper's tables and supplementary files (Rummagene). Names were converted to human gene symbols, whatever the organism studied; row order is not kept.

Genes (16): BTNL8, CCT8L2, CD207, FSTL5, HAS1, IL31, KLRF1, LIX1, MCOLN3, POU4F1, RELN, SERPINC1, SGCG, SLCO6A1, TBX4, TEX12
Column: ott-13-5617.nxml--Genes
Caption: prognosis-related genes screened by the Cox-PH model based on L1-LASSO estimation are shown in **Table 2**  The Optimal Prognosis-Related Genes Screened by Cox-PH Model Based on L1-LASSO EstimationBTNL8C14orf178CCT8L2CD207FSTL5HAS1IL-31KLRF1LIX1MCOLN3POU4F1RELNSERPINC1SGCGSLCO6A1TBX4TEX12

Paper: PMC7305843
